Paper: PMC10095300
Gene lists read by software from the paper's tables and supplementary files (Rummagene). Names were converted to human gene symbols, whatever the organism studied; row order is not kept.

Column: ijms-24-06676.nxml--Genes
Caption: Biosystems, Foster City, CA, USA using the SYBR premix EX Taq one-step kit (Takara). **Table 1**  Primer sequences used for quantitative RT-PCR analysisABL1TP53MAPK8MAPK9MAPK14GAPDH
Genes (6): MAPK9, MAPK8, GAPDH, MAPK14, TP53, ABL1
